Paper: PMC8627481
Gene lists read by software from the paper's tables and supplementary files (Rummagene). Names were converted to human gene symbols, whatever the organism studied; row order is not kept.

Column: v1.xml-Table_2-Subject
Genes (14): BBS9, C2, PLAC8, C12orf57, C4A, TBL1XR1, C3, C7, NUCLEOLIN, C5, C6, POLR3H, C9, SUPT20H
